Source: Rummagene, which extracts columns of genes from supplementary tables. Genes are given as human symbols even where the study used another organism, and not in the table's order.

Genes (78): HMGCS1, SAMD5, ABCG1, CAPN12, ERG28, BBOF1, MMAB, LPCAT3, DHCR24, SHMT1, PCOLCE2, TKT, TIMM8B, GLO1, CYP51A1, TMEM170B, PCOLCE, MVD, ECHDC1, DBI, ENPP2, PRXL2A, NPC1L1, PANK3, EBP, MVK, NREP, SREBF1, LGALS4, FADS1, RDH11, SLC13A2, PIR, RNF145, KCNE1, PGD, IDI1, PCYT2, SC5D, POLD2, SREBF2, NSDHL, FDFT1, DUSP10, DNHD1, MSMO1, ACAT2, UNC93A, PRKCE, FLVCR1, TDRKH, ALDOC, ACSS2, NUDT16, LDLR, TIMM10B, STARD4, AACS, SOD2, CYB5B, ARHGEF9, DHCR7, TMEM97, SERGEF, QPRT, AK7, WDR37, PLA2G2A, CETN2, ANGPTL1, PIWIL2, HSD17B12, PDP2, GPHN, HSD17B7, CPE, CDCA7L, STXBP1
Column: 12920_2019_536_MOESM1_ESM.docx-1-Gene_Symbol
Caption: study were participants of the Biological Atlas of Severe Obesity (ABOS) cohort (ClinicalTrials.gov identifier NCT0**1**)  Figure S1. Principal component analysis (PCA) from 910 liver biopsies. Figure S2. Differential gene expression in the propensity score-matched cohort . Figure S3. Gene expression values of representative genes. Figure S4. Gene network in statin-treated patients. Table S1. Patient characteristics in the statin and non-statin treatment groups before and after propensity score-matching. Table S2. A. Differentially expressed genes between statin and non-statin treated patient groups from the matched patient cohort with Pearson correlation parameters to HbA1c and HOMA2-IR. B: Top 10 differentially expressed genes between statin and non-statin treated patient groups from the matched patient cohort with and without adjustment for diabetes status. Table S3. Q-PCR validation of 10 statin-regulated genes identified from the Affymetrix microarray analysis. Table S4. Pathway assignment to statin-dysregulated genes. (DOCX 806 kb)

Genes (10): TMEM97, CYP51A1, HMGCS1, EBP, LSS, IDI1, ACSS2, TM7SF2, FDPS, SQLE
Column: 12920_2019_536_MOESM1_ESM.docx-2-Unnamed_3

Paper: PMC6545676
